Paper: PMC2636774
Gene lists read by software from the paper's tables and supplementary files (Rummagene). Names were converted to human gene symbols, whatever the organism studied; row order is not kept.

Column: 1471-2105-10-26-S4.xls-Sheet1-Gene
Caption: of the HuEx 1.0ST arrays as they consisted of a GeneChip array set of **4**  Additional file 4P-values and correlation coefficients for RT-PCR validated probesets. Excel file containing information on the 22 mapped probesets from the RT-PCR validation by Clark et al. and the mapped probesets presented by Purdom et al. The table displays the raw and Benjamini-Hochberg-corrected p-values from the LIMMA analysis  Click here for file
Genes (31): ITSN2, CLTB, DYSF, ITGB1, SLK, KIF1B, ATG13, CLTA, ERC1, ANO5, SLC25A3, MARK4, MICAL2, EHBP1, APLP2, ZMYND8, NPTN, LRRFIP2, EPB41L3, ANK3, UBE2D3, MAPK9, CADPS2, ABLIM1, CACNB1, TBC1D9B, APP, MAP4, SLC9A7, MTMR3, SCN10A
